Source: Rummagene, which extracts columns of genes from supplementary tables. Genes are given as human symbols even where the study used another organism, and not in the table's order.

Genes (85): ACTA2, ANGPT1, ANGPT2, APLN, CAV1, CCL2, CCN1, CCN2, CCN3, CD34, CDH1, CDH13, CDH2, CDH5, CLDN5, COL1A1, COL4A1, DLL1, DLL4, EDN1, EFNA1, EFNA2, EFNA3, EFNA5, EFNB1, EFNB2, EFNB3, EPHA2, EPHA4, EPHB1, EPHB2, EPHB4, EPHB6, ESM1, FLT1, FN1, HES1, HEY1, ICAM1, ITGA5, ITGAV, ITGB1, ITGB3, ITGB5, JAG1, JAG2, KDR, LAMA2, LAMA4, LAMA5, LAMB1, LAMB2, LAMC1, LGALS3, MMP14, NOTCH1, NOTCH2, NOTCH3, NOTCH4, NRP1, OCLN, PDGFB, PECAM1, PKNOX1, PLAU, PLAUR, S100A4, SDC1, SDC2, SDC3, SDC4, SERPINE1, SNAI1, SNAI2, TEK, TGFB1, TIE1, TJP1, TWIST1, TWIST2, VIM, VWF, YAP1, ZEB1, ZEB2
Column: cells-11-03278.nxml--Gene_Name
Caption: We analyzed the mRNA expression of endothelial gene markers (**Table 2**)  Genes and corresponding proteinsACTA2ANGPT1ANGPT2APLNCAV1CCL2CCN1CCN2CCN3CD34CDH1CDH13CDH2CDH5CLDN5COL1A1COL4A1DLL1DLL4EDN1EFNA1EFNA2EFNA3EFNA5EFNB1EFNB2EFNB3EPHA2EPHA4EPHB1EPHB2EPHB4EPHB6ESM1FLT1FN1HES1HEY1ICAM1ITGA5ITGAVITGB1ITGB3ITGB5JAG1JAG2KDRLAMA2LAMA4LAMA5LAMB1LAMB2LAMC1LGALS3MMP14NOTCH1NOTCH2NOTCH3NOTCH4NRP1OCLNPDGFBPECAM1PKNOX1PLAUPLAURS100A4SDC1SDC2SDC3SDC4SERPINE1SNAI1SNAI2TEKTGFB1TIE1TJP1TWIST1TWIST2VCAM-1VIMVWFYAP1ZEB1ZEB2

Paper: PMC9600603
